Paper: PMC13718196
Source: Rummagene, which extracts columns of genes from supplementary tables. Genes are given as human symbols even where the study used another organism, and not in the table's order.

Column: v1.xml-1-protein_1
Genes (12): ACAT1, ATP5F1C, ATP5F1D, ATP5PF, LDHA, LDLR, MRPL38, NDUFA7, RPS2, RPS24, SOD1, YWHAQ

Column: v1.xml-1-protein_2
Genes (12): ACAT1, ATP5F1E, ATP5PB, ATP5PD, ISCA1, LDHB, MRPL52, NDUFA5, RNPS1, RPS9, SOD1, VIM

Column: ao5c12192_si_002.xlsx-Table_S1A-Unnamed_11
Genes (1314): AARS1, AASDHPPT, AATF, ABCC1, ABCD3, ABCE1, ABCF1, ABHD10, ABHD12, ABT1, ACAA2, ACAD9, ACADM, ACADSB, ACAT1, ACIN1, ACLY, ACO2, ACOT13, ACOT7, ACOT9, ACOX1, ACP2, ACSL1, ACSL3, ACSL4, ACTBL2, ACTL6A, ACTN1, ACTN4, ACTR1A, ACTR2, ACTR3, ACTR8, ADAM17, ADAR, ADARB1, ADD2, ADH5, ADNP, ADPGK, AFDN, AFG3L2, AFTPH, AGK, AGL, AGO2, AGPS, AHNAK, AIFM1, AK2, AK3, AK4, AKAP12, ALDH18A1, ALDH1B1, ALDH2, ALDH5A1, ALDH7A1, ALDOA, ALDOC, ALG9, ALMS1, ALYREF, AMOTL1, ANAPC1, ANK3, ANXA1, ANXA11, ANXA2, ANXA5, ANXA6, AP2A1, AP2A2, AP2M1, AP3S1, APEX1, API5, APMAP, AQR, ARFGEF2, ARG2, ARHGAP35, ARHGEF11, ARHGEF40, ARID3A, ARL2, ARPC1B, ARPC2, ARPC4, ASH1L, ASPH, ATAD1, ATAD2, ATAD3A, ATAD3B, ATAD5, ATIC, ATL2, ATL3, ATP11C, ATP13A1, ATP1A1, ATP1B3, ATP2A2, ATP2B1, ATP5F1A, ATP5F1B, ATP5F1C, ATP5F1D, ATP5PB, ATP5PD, ATP5PF, ATP5PO, ATP6AP1, ATP6AP2, ATP6V0A1, ATP6V1B2, ATRX, ATXN10, AUH, B2M, B3GAT3, B3GLCT, B4GAT1, BAIAP2L1, BANF1, BASP1, BAZ1A, BAZ1B, BAZ2B, BCAP31, BCAS2, BCAT2, BCLAF1, BCOR, BCS1L, BIRC6, BLMH, BMI1, BMS1, BOLA2, BPHL, BRD1, BRD4, BRI3BP, BRIX1, BSG, BUB3, BUD31, C1QBP, C1orf35, CAB39, CABIN1, CAD, CADM1, CALR, CALU, CAND1, CANX, CAPN5, CAPRIN1, CAPZB, CASZ1, CAT, CBX1, CCAR2, CCDC124, CCDC47, CCDC90B, CCT2, CCT3, CCT4, CCT5, CCT6A, CCT7, CCT8, CD55, CD81, CD9, CDC42, CDC42BPA, CDC5L, CDH2, CDK2, CDK5RAP2, CDS2, CEBPZ, CENPC, CENPF, CENPV, CEP290, CEP55, CERS2, CHCHD3, CHD4, CHP1, CHTOP, CISD2, CKAP4, CKAP5, CKB, CKM, CKMT1A, CLASP2, CLCC1, CLIP1, CLPP, CLPX, CLTA, CLTC, CNNM3, COL4A1, COMT, COPA, COPB1, COPB2, COPG1, COPS3, COPS4, COPZ1, CORO1C, COX4I1, COX5A, COX6B1, CPD, CPOX, CPSF2, CPT2, CRNKL1, CROCC, CS, CSNK1A1, CSTB, CTNNB1, CTNNBL1, CTNND1, CTPS1, CTSC, CTSD, CTTN, CUL1, CUL2, CUL3, CWC27, CXADR, CYB5A, CYB5B, CYB5R3, CYCS, DAP3, DARS2, DAZAP1, DBN1, DCTN1, DDAH1, DDB1, DDOST, DDX1, DDX17, DDX18, DDX19A, DDX21, DDX27, DDX39A, DDX39B, DDX3X, DDX42, DDX46, DDX5, DDX50, DEK, DHCR24, DHRS7, DHX15, DHX29, DHX30, DHX9, DIP2A, DKC1, DLAT, DLD, DMD, DNAJC10, DNAJC11, DNAJC25, DNAJC3, DNAJC5, DNAJC7, DNAJC8, DNM1L, DPY30, DPYSL5, DRG1, DSG2, DSP, DST, DYNC1H1, DYNC2H1, EBNA1BP2, ECE1, ECHS1, ECPAS, EEA1, EEF1A2, EEF1B2, EEF1D, EEF1G, EEF2, EFTUD2, EHHADH, EHMT1, EIF1AX, EIF2D, EIF2S1, EIF3A, EIF3B, EIF3E, EIF3I, EIF3K, EIF3M, EIF4A1, EIF4B, EIF4G1, EIF4G2, EIF4H, EIF5, ELAVL1, ELMOD2, ELOB, EMC1, EMC8, ENAH, ENO1, ENO2, ENPP1, ENSA, EPB41L2, EPB41L3, EPCAM, EPHX1, EPPK1, EPRS1, ERC1, ERCC1, ERGIC2, ERLIN2, ERP29, ERP44, ESYT1, ETFA, ETFB, EWSR1, EXOSC10, EXOSC9, F11R, FAAH, FAM120A, FAR1, FARP1, FARSA, FARSB, FASN, FASTK, FASTKD2, FASTKD4, FASTKD5, FAU, FBL, FDXR, FECH, FH, FIP1L1, FKBP3, FKBP4, FKBP8, FLNA, FLNB, FLOT1, FLOT2, FLT1, FOXK1, FOXRED1, FSCN1, FTSJ3, FUBP3, FUS, FYCO1, G3BP1, GALNT2, GANAB, GAPDH, GARS1, GART, GAS1, GCN1, GDE1, GDI2, GEMIN7, GET3, GFM2, GFPT1, GLA, GLB1L2, GLDC, GLG1, GLS, GLUD1, GLUL, GMPS, GNA11, GNA13, GNAI1, GNG5, GNL1, GOLGA2, GOLGA3, GOLGB1, GOLIM4, GOLM1, GOPC, GOT1, GOT2, GPATCH4, GPHN, GPI, GPKOW, GPS1, GPT2, GRHPR, GRPEL1, GRPEL2, GRSF1, GSK3A, GTF2I, GTF3C1, GTPBP4, GTSE1, GUF1, H2AC20, H2AC21, H2AX, H2BC1, H2BC13, H2BC26, H2BC5, H3C1, H3C15, H3Y2, H4C1, HACD3, HACL2, HADH, HADHA, HADHB, HARS1, HBA1, HDGF, HDGFL2, HDHD5, HDLBP, HEATR1, HEATR5B, HINT1, HINT2, HIP1, HK1, HMGA1, HMGB1, HMGB3, HMGCS1, HMGN1, HMOX2, HNRNPA0, HNRNPA1, HNRNPA1L2, HNRNPA2B1, HNRNPA3, HNRNPAB, HNRNPC, HNRNPCL1, HNRNPD, HNRNPDL, HNRNPF, HNRNPH1, HNRNPH3, HNRNPK, HNRNPL, HNRNPM, HNRNPR, HNRNPU, HNRNPUL1, HNRNPUL2, HP1BP3, HSD17B10, HSD17B12, HSD17B4, HSD17B7, HSDL1, HSDL2, HSP90AA1, HSP90AB1, HSP90B1, HSPA1L, HSPA4, HSPA4L, HSPA6, HSPA8, HSPA9, HSPD1, HSPE1, HSPH1, HTT, HUWE1, HYOU1, IARS1, IARS2, IDE, IDH1, IDH2, IDH3A, IDH3B, IDH3G, IGF2BP1, IGF2BP3, IL6ST, ILF2, ILF3, IMMT, IMPDH2, INA, INTS3, INTS9, IPO9, IQGAP1, IQGAP2, IQGAP3, IRF2BP1, ISG20L2, ITCH, ITFG1, ITGA2, ITGA5, ITGA6, ITGB1, IVD, IWS1, JMJD1C, JPT2, JUP, KARS1, KAT7, KAT8, KCTD12, KCTD3, KDM3B, KGD4, KHDRBS1, KHSRP, KIAA2013, KIF23, KIF2C, KIF3A, KLC2, KMT2A, KPNA2, KPNA3, KPNA4, KTN1, LAMTOR1, LANCL1, LARP4, LATS1, LBR, LCP1, LDHA, LDHB, LDLR, LETM1, LGALS3BP, LIMA1, LIN7C, LMAN1, LMAN2, LMF2, LMNA, LMNB1, LMNB2, LONP1, LPCAT1, LPCAT4, LRFN1, LRP4, LRPAP1, LRPPRC, LRRC59, LSG1, LSS, LTA4H, LUZP1, LZIC, MACF1, MACROH2A1, MACROH2A2, MAN2A1, MANF, MAP1S, MAP7, MAP9, MAPK3, MAPRE1, MAPRE2, MARCKS, MAT2A, MATR3, MB21D2, MCAT, MCCC2, MCM3, MCM4, MCM5, MCM6, MCM7, MCRS1, MDC1, MDH1, MDH2, MDN1, ME2, METAP1, METAP2, MFF, MFHAS1, MFN2, MGA, MGAT4B, MGME1, MIA3, MICB, MICU2, MKI67, MMAB, MMUT, MOGS, MOV10, MPDZ, MPHOSPH10, MPRIP, MRPL1, MRPL10, MRPL18, MRPL22, MRPL27, MRPL28, MRPL3, MRPL32, MRPL37, MRPL40, MRPL41, MRPL46, MRPL49, MRPL52, MRPL54, MRPS18B, MRPS22, MRPS23, MRPS30, MRPS31, MRPS7, MRPS9, MRRF, MSH2, MSH6, MSI2, MSN, MTA1, MTA2, MTCH2, MTDH, MTF2, MTG1, MTHFD1, MTHFD1L, MTHFS, MTMR2, MTPAP, MTR, MTX1, MYBBP1A, MYCBP, MYCBP2, MYDGF, MYH10, MYO1A, MYO1B, MYO1C, MYO1D, MYO6, MYORG, NAA15, NADK2, NAE1, NAGLU, NAP1L1, NARS1, NASP, NAT10, NAV1, NAXE, NBAS, NBN, NCAM1, NCAPD2, NCLN, NCOA5, NCOR1, NDUFA10, NDUFA5, NDUFA6, NDUFA7, NDUFA8, NDUFA9, NDUFAF4, NDUFB6, NDUFB7, NDUFB9, NDUFS1, NDUFS2, NDUFS3, NDUFV2, NEFH, NEFL, NFKB2, NFS1, NIFK, NIPBL, NIPSNAP1, NIPSNAP2, NISCH, NKRF, NLN, NME2, NME3, NNT, NOC2L, NOC3L, NOL10, NOL8, NOLC1, NONO, NOP14, NOP2, NOP56, NOP58, NPC2, NPLOC4, NPM1, NRDC, NSA2, NSD2, NSDHL, NUCLEOLIN, NUDT19, NUDT21, NUMA1, NUP133, NUP153, NUP155, NUP188, NUP205, NUP210, NUP35, NUP37, NUP54, NUP62, NUP85, NUP93, OAT, OFD1, OGDH, OLA1, OPA1, OSBP, OSBPL11, OSBPL8, OSGEPL1, OXA1L, OXCT1, P4HB, PA2G4, PABPC1, PABPC4, PAM16, PARK7, PARP1, PARVB, PAXIP1, PBK, PBRM1, PC, PCBP1, PCDH7, PCID2, PCNT, PCYOX1, PCYOX1L, PDCD5, PDCD6, PDHA1, PDIA3, PDIA4, PDIA6, PDK3, PDS5B, PEBP1, PEX5, PFN1, PGAM4, PGAM5, PGD, PGK1, PGLS, PGM1, PGRMC1, PGRMC2, PHB1, PHB2, PHGDH, PHPT1, PICALM, PIGO, PIGT, PIK3C2A, PIK3R4, PITRM1, PKM, PKP2, PLA2G4A, PLEC, PLEKHA5, PLIN3, PLOD1, PLOD2, PLRG1, PLS3, PMPCA, PNN, PNPT1, POFUT1, POLDIP2, POLDIP3, POLR2A, POLR2B, POLRMT, POR, POTEF, POTEJ, PPA2, PPIB, PPIF, PPM1F, PPP1CB, PPP1R12C, PPP1R18, PPP1R9A, PPP1R9B, PPP2CA, PPP2R1A, PPP2R5D, PRC1, PRDX1, PRDX2, PRDX3, PRDX4, PRDX6, PRKAA1, PRKCSH, PRKDC, PRMT1, PRMT5, PRPF19, PRPF3, PRPF31, PRPF38A, PRPF6, PRPF8, PRPH, PRPS1, PRPSAP2, PRRC2A, PSIP1, PSMA2, PSMA5, PSMB1, PSMC1, PSMD1, PSMD11, PSMD12, PSMD2, PSMD3, PSMD8, PSME3, PSME4, PSPC1, PTBP1, PTBP3, PTCD1, PTCD3, PTGES2, PTGES3, PTK7, PTP4A1, PTP4A2, PTPMT1, PTRH1, PTRH2, PUF60, PUM1, PUM3, PURA, PUS1, PYCR1, PYCR2, QARS1, RAB11B, RAB11FIP1, RAB14, RAB1A, RAB2B, RAB6A, RAB7A, RAB8A, RABEP1, RABL6, RAC1, RACK1, RAD50, RADX, RAF1, RALGAPB, RALY, RAN, RANBP1, RANBP2, RANBP9, RANGAP1, RBAK, RBBP4, RBBP7, RBFOX3, RBM25, RBM28, RBM3, RBM39, RBM42, RBMX, RCC2, RCN1, RCN2, RDH11, REEP5, REXO4, RFC2, RFC3, RHOT2, RIC8A, RICTOR, RIF1, RIMOC1, RMND1, RNF121, RNF20, RNFT1, RP2, RPA1, RPL10, RPL10A, RPL10L, RPL11, RPL12, RPL13, RPL14, RPL15, RPL17, RPL18, RPL19, RPL21, RPL23A, RPL27, RPL3, RPL30, RPL32, RPL35A, RPL36, RPL36A, RPL4, RPL5, RPL6, RPL7A, RPL7L1, RPL9, RPLP2, RPN1, RPN2, RPS11, RPS13, RPS14, RPS15A, RPS16, RPS18, RPS19, RPS2, RPS21, RPS23, RPS25, RPS3, RPS3A, RPS4X, RPS5, RPS6, RPS7, RPS8, RPS9, RPSA, RRAGC, RRBP1, RRP36, RRP9, RSL1D1, RSL24D1, RTCB, RTKN, RTN4, RTRAF, RUVBL1, RUVBL2, S100A10, SAFB, SAFB2, SAMM50, SAP18, SAR1A, SARDH, SARNP, SART1, SCAMP2, SCAMP3, SCARB2, SCCPDH, SCD, SCO1, SCP2, SCRIB, SDF2, SDF4, SDHA, SDHB, SEC16A, SEC22B, SEC23A, SEH1L, SERBP1, SERPINH1, SET, SETD1A, SF3A1, SF3A3, SF3B1, SF3B2, SF3B3, SFPQ, SFXN1, SGPL1, SGTA, SHMT2, SHOC2, SHPRH, SKP1, SLC1A5, SLC25A10, SLC25A11, SLC25A13, SLC25A22, SLC25A24, SLC25A4, SLC25A5, SLC25A6, SLC30A1, SLC3A2, SLC4A4, SLC6A6, SLIRP, SLTM, SMARCA5, SMARCC1, SMARCC2, SMC1A, SMC2, SMC3, SMC4, SMCHD1, SMIM12, SMU1, SND1, SNRNP200, SNRNP40, SNRPA1, SNRPB2, SNRPD1, SNRPD2, SNRPE, SNU13, SOD1, SOD2, SON, SPAG9, SPEN, SPG7, SPTAN1, SPTBN1, SRC, SRI, SRM, SRP14, SRP68, SRPRA, SRPRB, SRRM2, SRSF1, SRSF11, SRSF5, SSB, SSR4, SSRP1, ST13, STAG2, STAT3, STAU1, STIP1, STMN1, STOML2, STRAP, STRN, STRN4, STT3A, STUB1, STX18, STX5, STX7, STXBP2, SUB1, SUCLA2, SUCLG1, SUGP2, SUPT16H, SUPV3L1, SYAP1, SYNCRIP, SYNE1, SYNJ2BP, TACO1, TAGLN2, TARDBP, TARS1, TARS2, TASOR, TBC1D10B, TBC1D9, TBL2, TBL3, TCERG1, TCOF1, TCP1, TECR, TEX10, TFAM, TFB1M, TFB2M, TFRC, THOC2, THOC5, TIAL1, TIMM44, TIMM50, TIMM8B, TJP1, TKT, TM9SF1, TM9SF2, TMED10, TMED3, TMED7, TMED9, TMEM131, TMEM43, TMEM65, TMF1, TMOD3, TMPO, TMT1A, TMTC3, TMX3, TNRC6B, TOMM40, TOMM70, TOP1, TOP2A, TOP2B, TOP3B, TPI1, TPM3, TPM4, TPR, TRA2A, TRAP1, TRAPPC12, TRIM25, TRIM28, TRIM32, TRIM56, TRIP12, TRMT10C, TRMT2A, TRRAP, TSFM, TST, TTC13, TTC7B, TUBA1C, TUBA4A, TUBA8, TUBB, TUBB6, TUBB8, TUBGCP2, TUFM, TXLNG, TXNDC12, TXNDC5, TXNRD1, TXNRD2, U2SURP, UAP1, UBA2, UBE2I, UBE4A, UBXN6, UCKL1, UFD1, UFL1, UGGT1, UPF1, UQCRB, UQCRC1, UQCRC2, UQCRFS1, UQCRH, USO1, USP40, UTP14A, UTP4, UTP6, VAMP3, VAMP7, VAPA, VARS1, VCL, VCP, VDAC1, VDAC2, VDAC3, VIM, VIRMA, VPS13C, VPS26B, VPS29, VPS35, VPS45, VTA1, WBP11, WDR18, WDR3, WDR36, WDR41, WDR43, WDR59, WDR82, WIZ, WNK1, WRN, XIAP, XPO1, XPO7, XRCC1, XRCC5, XRCC6, XRN2, YARS1, YARS2, YBX1, YBX3, YME1L1, YOD1, YTHDF3, YWHAE, YWHAG, YWHAH, YWHAQ, YWHAZ, YY1, ZC3H13, ZC3HAV1, ZMYM4, ZNF326

Column: ao5c12192_si_002.xlsx-Table_S1A-Unnamed_12
Genes (539): AARS1, AASDHPPT, ABHD12, ABT1, ACAA2, ACADSB, ACAT1, ACIN1, ACLY, ACOT13, ACOT7, ACOT9, ACP2, ACSL3, ACSL4, ACTN1, ACTR1A, ACTR2, ADAR, AFG3L2, AGK, AIFM1, AK3, ALDH18A1, ALDH1B1, ALDH5A1, ALDH7A1, ALDOA, ALDOC, ALYREF, ANXA1, ANXA11, ANXA2, AP2M1, API5, ARL8A, ARL8B, ARPC1B, ARPC2, ARPC5L, ASPH, ATAD1, ATAD3B, ATIC, ATP1A1, ATP1B3, ATP2A2, ATP5F1A, ATP5F1B, ATP5F1E, ATP5PB, ATP5PD, ATP5PF, ATP5PO, ATP6V0A1, ATP6V1B2, B2M, B3GLCT, BASP1, BAZ1A, BCAP31, BCAS2, BCAT2, BCLAF1, BCS1L, C1QBP, CALR, CALU, CANX, CAPRIN1, CAT, CCDC124, CCT2, CCT3, CCT4, CCT5, CCT6A, CCT7, CCT8, CD55, CENPV, CHCHD3, CHD1, CISD2, CKAP4, CKMT1A, CLPP, CLTA, COMT, COPA, CORO1C, COX6B1, CPOX, CPT2, CRNKL1, CS, CSDE1, CSTB, CTNNA1, CTNND1, CTPS1, CTSC, CTSD, CYB5B, DAP3, DCTN1, DDAH1, DDB1, DDX17, DDX18, DDX21, DDX39B, DDX3X, DDX42, DDX47, DDX5, DEK, DHX9, DKC1, DLAT, DLD, DNAJC11, DNAJC25, DNAJC3, DNAJC7, DNAJC8, DNM1L, DSG2, DSP, DYNC1H1, EEA1, EEF1D, EEF2, EFTUD2, EHHADH, EIF1AX, EIF2D, EIF2S1, EIF3A, EIF3B, EIF3I, EIF4A1, EIF4B, ELAVL1, EMC1, EMC2, EMG1, ENO1, EPCAM, EPPK1, EPRS1, ERC1, ERLIN1, ERP29, ESYT1, ETFA, ETFB, F11R, FAM120A, FAR1, FARSA, FBL, FKBP4, FKBP8, FLNA, FLNB, FLOT1, GAPDH, GART, GDE1, GLA, GMPS, GOLGB1, GOLM1, GOT2, GPT2, GRAMD1A, H2AC20, H2AC21, H2AX, H2AZ1, H2BC18, H2BC5, H4C1, HADHA, HADHB, HDGFL2, HDLBP, HMGCS1, HMGN1, HNRNPA1, HNRNPA2B1, HNRNPAB, HNRNPC, HNRNPD, HNRNPDL, HNRNPK, HNRNPL, HNRNPM, HNRNPR, HNRNPU, HNRNPUL2, HP1BP3, HSD17B10, HSD17B12, HSD17B4, HSD17B7, HSDL1, HSDL2, HSP90AA1, HSP90AB1, HSP90B1, HSPA4, HSPA8, HSPA9, HSPD1, HSPE1, HSPH1, HYOU1, IARS2, IDE, IDH1, IDH2, IDH3G, IGF2BP1, IGF2BP3, ILF3, IMMT, INA, ISCA1, ITGA6, ITGB1, IVD, JPT2, KHSRP, KPNA2, KTN1, LARS1, LBR, LDHA, LDHB, LMAN1, LMF2, LMNA, LMNB1, LMNB2, LONP1, LRPPRC, LRRC59, MACROH2A1, MANF, MAPRE1, MAT2A, MATR3, MCCC2, MCM4, MDC1, MDH1, MDH2, MECP2, MFN2, MIX23, MMAB, MOGS, MOV10, MRE11, MRPL1, MRPL17, MRPL28, MRPL41, MRPL49, MRPL53, MRPS18B, MRPS23, MRPS9, MSH2, MSH6, MYBBP1A, MYCBP, MYDGF, MYH10, MYO1C, NAA15, NAE1, NAGLU, NAP1L1, NARS1, NAT10, NCAPD2, NDUFA2, NDUFA5, NDUFA7, NDUFA8, NDUFA9, NDUFS1, NDUFS3, NDUFV2, NEFL, NGDN, NIFK, NNT, NOC3L, NONO, NOP58, NPM1, NSDHL, NUCLEOLIN, NUDT21, NUMA1, NUP205, NUP58, NUP93, OAT, OSBPL9, P4HB, PA2G4, PARP1, PCID2, PCYOX1, PDHA1, PDIA3, PDIA4, PDIA6, PEBP1, PFN1, PGK1, PGLS, PGM1, PGRMC1, PGRMC2, PHB1, PHB2, PKM, PKP2, PLEC, PLS3, PNN, PNPT1, POFUT1, POR, PPIB, PPIF, PPP1CB, PPP2CA, PPP2R1A, PRDX1, PRDX2, PRDX3, PRDX6, PRKCSH, PRKDC, PRMT1, PRMT5, PRPF19, PRPF6, PRPF8, PSIP1, PSMA6, PSMB7, PSMD3, PSME3, PTBP1, PTGES2, PTP4A1, PTP4A2, PTRH2, PURA, PUS1, QARS1, RAB1A, RAB8A, RAD50, RALY, RAN, RANBP1, RANBP9, RANGAP1, RBBP7, RBMX, RCC2, RDH11, REEP5, REXO4, RFC2, RNPS1, RPA1, RPL10A, RPL11, RPL12, RPL13, RPL14, RPL17, RPL18, RPL19, RPL23A, RPL27, RPL3, RPL35A, RPL36, RPL4, RPL5, RPL6, RPL7A, RPL9, RPLP2, RPN1, RPN2, RPS11, RPS13, RPS14, RPS15A, RPS16, RPS18, RPS19, RPS20, RPS21, RPS25, RPS3, RPS3A, RPS6, RPS7, RPS9, RRBP1, RRP9, RSL1D1, RSL24D1, RTCB, RTRAF, RUVBL1, S100A10, SARNP, SCAMP3, SCCPDH, SCP2, SDF2, SDHA, SEC22B, SEH1L, SERPINH1, SET, SF3A1, SF3A3, SFPQ, SGPL1, SGTA, SHMT2, SLC25A24, SLC25A4, SLC25A5, SLC25A6, SLC3A2, SMARCA5, SMC3, SMC4, SMCHD1, SNRNP200, SNRPA1, SNRPB2, SOD1, SPG7, SPTAN1, SPTBN1, SPTLC1, SRP14, SRP68, SRPRB, SRSF1, SSB, SSR4, SSRP1, STAG2, STIP1, STOML2, STT3A, STT3B, STX18, STX7, SUB1, SUCLG1, SUPT16H, SUPV3L1, SYAP1, SYNCRIP, TAGLN2, TARS1, TARS2, TBL3, TCOF1, TCP1, TECR, TFAM, TFRC, THOC2, TIAL1, TKT, TMEM131, TOP1, TOP2A, TOP2B, TPI1, TPM3, TPM4, TPR, TRAP1, TRIM28, TRIM32, TST, TUBB, TUFM, TXNDC12, UBA2, UFL1, UQCRC2, UQCRH, USO1, UTP15, UTP6, VAMP3, VAPA, VARS1, VCL, VCP, VDAC1, VDAC2, VDAC3, VIM, VPS29, WNK1, XPO1, XRCC5, XRCC6, YARS1, YARS2, YBX1, YBX3, YWHAE, YWHAH, YWHAQ, ZDBF2

Column: ao5c12192_si_002.xlsx-Table_S1B-Unnamed_12
Genes (375): ABHD12, ACAA2, ACIN1, ACLY, ACOT7, ACOT9, ACSL4, ACTR1A, ADAR, AGK, AIFM1, AK2, ALDH18A1, ALDH1B1, ALDH3A2, ALDH5A1, ALDH7A1, ALDOA, ALDOC, ANXA1, ANXA2, API5, ARPC1B, ARPC3, ARPC4, ATAD1, ATAD3B, ATIC, ATP1A1, ATP1B3, ATP2A2, ATP2B1, ATP5F1A, ATP5F1B, ATP5IF1, ATP5PB, ATP5PO, ATP6V0A1, B2M, BASP1, BAZ1A, BAZ1B, BCAP31, BCAS2, CALR, CCT2, CCT3, CCT4, CCT6A, CCT8, CD55, CHCHD3, CHTOP, CKAP4, CKMT1A, CLTC, CNP, COMT, COPA, COX6B1, CPOX, CS, CSTB, CTPS1, CTSC, CYB5B, DAP3, DDB1, DDX1, DDX10, DDX21, DDX39B, DDX42, DDX5, DEK, DHX9, DKC1, DLAT, DLD, DLG5, DNAJC11, DSG2, DSP, DYNC1H1, ECI1, EEF1B2, EEF2, EIF2S1, EIF3B, EIF3I, EMC1, ENO1, EPCAM, EPRS1, ERLIN2, ERP29, ESYT1, ETFA, ETFB, F11R, FAU, FKBP4, FLNA, FLNB, FLOT1, FUS, GAPDH, GLA, GLO1, GMPS, GNA11, GOLGB1, GOT2, H2AX, H2BC5, H4C1, HADHA, HADHB, HDLBP, HMGCS1, HMGN1, HMGN2, HNRNPA1, HNRNPA2B1, HNRNPAB, HNRNPC, HNRNPD, HNRNPDL, HNRNPK, HNRNPL, HNRNPM, HNRNPR, HNRNPU, HP1BP3, HSD17B10, HSD17B12, HSD17B4, HSDL1, HSP90AA1, HSP90AB1, HSP90B1, HSPA9, HSPD1, HSPE1, HYOU1, IARS1, IARS2, IDH2, IDH3A, IDH3B, IMMT, INA, ITGA2, ITGA6, KGD4, KIF4A, LBR, LDHA, LDHB, LMAN1, LMF2, LMNB1, LONP1, LRRC59, MACROH2A1, MATR3, MDH1, MDH2, MRPL1, MRPL10, MRPL28, MRPL32, MRPL38, MRPS22, MYH10, MYO1B, NAGLU, NAP1L1, NAT10, NCAPD2, NDUFA5, NDUFA8, NDUFS1, NDUFS3, NDUFV2, NKRF, NNT, NPM1, NUCLEOLIN, NUMA1, NUP155, NUP93, OAT, OPA1, P4HB, PA2G4, PABPC1, PABPC4, PARK7, PARP1, PCID2, PDIA3, PDIA4, PDIA6, PFAS, PFN1, PGK1, PGLS, PGRMC1, PHB1, PHB2, PITRM1, PKM, PLEC, PLS3, PNN, PNPT1, POFUT1, POLR1A, PPHLN1, PPIA, PPIB, PPIF, PPP2R1A, PPP2R5D, PRDX1, PRDX2, PRDX3, PRDX6, PRKCSH, PRKDC, PRMT1, PRPF19, PRPF8, PSIP1, PSMA2, PTBP1, PTGES2, PTP4A1, PTP4A2, PUS1, QARS1, RAB14, RAE1, RALY, RANBP1, RANGAP1, RBBP7, RBM28, RCC2, REEP5, REXO4, RPA1, RPL10, RPL11, RPL12, RPL13, RPL14, RPL17, RPL18, RPL18A, RPL19, RPL23A, RPL24, RPL27, RPL29, RPL3, RPL32, RPL35A, RPL6, RPL7A, RPL9, RPLP2, RPN1, RPS11, RPS13, RPS14, RPS15A, RPS18, RPS19, RPS21, RPS24, RPS25, RPS3, RPS3A, RPS5, RPS7, RPS8, RPS9, RRBP1, RRP9, RTRAF, SARNP, SCP2, SDF2, SDHA, SEC61A1, SEH1L, SERPINH1, SET, SF3A3, SFPQ, SHMT2, SLC25A13, SLC25A5, SLC27A2, SLC3A2, SLIRP, SMARCA5, SMCHD1, SMIM12, SND1, SNRNP200, SNRPA1, SNRPD3, SPTAN1, SPTBN1, SRP14, SRP68, SRPRB, SSB, SSR4, SSRP1, STAG1, STAG2, STIP1, STOML2, STT3A, STX18, STX7, SUB1, SUCLG1, SUPT16H, SUPV3L1, SURF4, SYNCRIP, TARS1, TARS2, TBL3, TCERG1, TCOF1, TECR, TFRC, THOC2, TKT, TMEM126A, TMLHE, TOP1, TPI1, TPR, TRAP1, TST, TUFM, TXNDC12, UQCRC2, UQCRH, USO1, UTP3, UTP6, VAMP2, VCL, VCP, VDAC1, VDAC2, VDAC3, VIM, VPS29, WDR3, WNK1, XRCC5, XRCC6, YARS2, YWHAE, YWHAH, YWHAZ

Column: ao5c12192_si_002.xlsx-Table_S1B-Unnamed_13
Genes (381): ABHD12, ACAA2, ACIN1, ACLY, ACOT7, ACOT9, ACSL4, ACTR1A, ADAR, AGK, AIFM1, AK2, ALDH18A1, ALDH1B1, ALDH3A2, ALDH5A1, ALDH7A1, ALDOA, ALDOC, ANXA1, ANXA2, API5, ARPC1B, ARPC3, ARPC5L, ATAD1, ATAD3B, ATIC, ATP1A1, ATP1B3, ATP2A2, ATP5F1A, ATP5F1B, ATP5IF1, ATP5PB, ATP5PD, ATP5PO, ATP6V0A1, B2M, BASP1, BAZ1A, BAZ1B, BCAP31, BCAS2, CALR, CCT3, CCT4, CCT6A, CD55, CHCHD3, CKAP4, CKMT1A, CLTC, CNP, COMT, COPA, COX6B1, CPOX, CS, CSTB, CTPS1, CTSC, CYB5B, DAP3, DDB1, DDX1, DDX10, DDX18, DDX21, DDX39B, DDX42, DDX5, DEK, DENND4C, DHX9, DKC1, DLAT, DLD, DNAJC11, DSG2, DSP, DYNC1H1, ECI1, EEF2, EFTUD2, EIF2S1, EIF3B, EIF3I, EMC1, ENO1, EPCAM, EPRS1, ERLIN1, ERP29, ESYT1, ETFA, ETFB, F11R, FKBP4, FLNA, FLNB, FLOT1, FUS, GALNS, GAPDH, GLA, GLO1, GMPS, GNA11, GOLGB1, GOT2, H2AC21, H2AX, H2AZ1, H2BC18, H2BC5, H4C1, HADHA, HADHB, HDLBP, HMGCS1, HMGN1, HMGN2, HNRNPA1, HNRNPA2B1, HNRNPAB, HNRNPC, HNRNPD, HNRNPDL, HNRNPK, HNRNPL, HNRNPM, HNRNPR, HNRNPU, HP1BP3, HSD17B10, HSD17B12, HSD17B4, HSDL1, HSP90AA1, HSP90AB1, HSP90B1, HSPA9, HSPD1, HSPE1, HYOU1, IARS2, IDH2, IDH3A, IDH3B, IMMT, INA, ITGA2, ITGA6, KIF2C, KIF4A, LARS1, LBR, LDHA, LDHB, LMAN1, LMF2, LMNA, LMNB1, LMNB2, LONP1, LRPPRC, LRRC59, MACROH2A1, MATR3, MDC1, MDH1, MDH2, MIX23, MRPL1, MRPL17, MRPL41, MRPL52, MRPL53, MRPS18B, MRPS22, MYH10, NAGLU, NAP1L1, NAT10, NCAPD2, NDUFA12, NDUFA5, NDUFA7, NDUFA8, NDUFS1, NDUFV2, NKRF, NNT, NONO, NPM1, NUCLEOLIN, NUMA1, NUP155, NUP93, OAT, OPA1, P4HB, PA2G4, PABPC4, PARK7, PARP1, PCID2, PDIA3, PDIA4, PFAS, PFN1, PGK1, PGLS, PGRMC1, PHB1, PHB2, PITRM1, PKM, PLEC, PLS3, PNN, PNPT1, POFUT1, POLR2H, PPHLN1, PPIA, PPIB, PPIF, PPP1CB, PPP2CA, PPP2R1A, PPP2R5D, PRDX1, PRDX2, PRDX3, PRDX6, PRKCSH, PRKDC, PRMT1, PRPF19, PSIP1, PSMA6, PTBP1, PTGES2, PTP4A1, PTP4A2, PUS1, QARS1, RAE1, RALY, RANBP1, RANGAP1, RBBP7, RBM28, RBMX, RCC2, REEP5, REXO4, RPA1, RPL11, RPL12, RPL13, RPL14, RPL17, RPL18, RPL18A, RPL19, RPL23A, RPL24, RPL27, RPL29, RPL3, RPL31, RPL32, RPL36, RPL6, RPL7A, RPL9, RPLP2, RPN1, RPS11, RPS13, RPS14, RPS15A, RPS18, RPS19, RPS20, RPS21, RPS25, RPS3, RPS3A, RPS7, RPS9, RRBP1, RRP9, RTCB, SARNP, SCP2, SDF2, SDHA, SEH1L, SERPINH1, SET, SF3A3, SFPQ, SHMT2, SLC25A5, SLC25A6, SLC27A2, SLC3A2, SMARCA2, SMARCA5, SMCHD1, SND1, SNRNP200, SNRPA1, SPTAN1, SPTBN1, SRP14, SRP68, SRPRB, SSB, SSR4, SSRP1, STAG2, STIP1, STOML2, STT3A, STX18, STX7, SUB1, SUCLG1, SUPT16H, SUPV3L1, SURF4, SYNCRIP, TARS1, TARS2, TBL3, TCERG1, TCOF1, TCP1, TECR, TFRC, THOC2, TKT, TMEM126A, TMLHE, TOP1, TPI1, TPR, TRA2A, TRAP1, TST, TUFM, TXNDC12, UQCRC2, UQCRH, USO1, UTP3, UTP6, VAMP2, VCL, VCP, VDAC1, VDAC2, VDAC3, VIM, VPS29, WDR3, WNK1, XRCC5, XRCC6, YARS2, YBX1, YWHAE, YWHAH, YWHAZ, ZDBF2, ZNF296

Column: ao5c12192_si_002.xlsx-Table_S2A-Unnamed_11
Genes (89): AATF, AGL, ARPC4, ATP5F1A, ATP5F1C, ATP5F1D, ATP5PB, ATP5PD, ATP5PF, CAPZB, CCT2, CCT4, CCT8, CDC5L, CHTOP, CLTC, DDOST, EFTUD2, EIF3B, EMC8, ERLIN2, FAU, GRPEL1, H2BC5, H4C1, HEATR1, HMGN1, HNRNPA1, HNRNPD, HNRNPH3, HNRNPK, HNRNPU, HSP90AA1, HSP90AB1, HSPA9, HSPD1, IARS1, IMMT, KGD4, LDHA, LDLR, LIMA1, LMNB1, MRPL10, MRPL28, MRPL32, MRPS22, NDUFA7, NDUFAF4, NDUFS1, NDUFS3, NOP14, NUP62, PDIA6, PHB1, PHB2, PRDX1, PRDX2, PRPF8, PSMA2, PSMB1, RACK1, RAD50, RPL36, RPL4, RPL7A, RPS16, RPS19, RPS2, RPS3, RPS5, RPS7, RPS8, RPS9, RTCB, RTRAF, SFPQ, SLIRP, SMARCA5, SMIM12, SPTAN1, SPTBN1, STRAP, UQCRB, VDAC2, VIM, XRCC5, XRCC6, YWHAQ

Column: ao5c12192_si_002.xlsx-Table_S2A-Unnamed_12
Genes (99): ARPC2, ARPC5L, ATP5F1A, ATP5F1B, ATP5F1E, ATP5PB, ATP5PD, ATP5PF, ATP5PO, CCDC124, CCT6A, CENPV, CHCHD3, CLTA, CSDE1, DDX18, DDX39B, DEK, DLD, EEF2, EFTUD2, EIF3A, EMC2, EMG1, ERLIN1, GRAMD1A, H2AX, H2AZ1, H4C1, HMGN1, HNRNPA1, HNRNPA2B1, HNRNPAB, HNRNPC, HNRNPD, HNRNPK, HNRNPM, HSPA4, HSPA9, HSPD1, ISCA1, LARS1, LDHB, LMNB2, LRPPRC, MACROH2A1, MDC1, MECP2, MIX23, MRE11, MRPL17, MRPL41, MRPL53, MRPS18B, NDUFA2, NDUFA5, NDUFA7, NDUFS3, NEFL, NGDN, NONO, NOP58, NUP58, OSBPL9, PHB1, PHB2, PRDX1, PRDX2, PRPF19, PRPF8, PSMA6, PSMB7, RNPS1, RPL13, RPL18, RPL36, RPS11, RPS18, RPS19, RPS20, RPS25, RPS3, RPS9, RTCB, RTRAF, SPTAN1, SPTBN1, SPTLC1, SSRP1, STT3B, SUB1, TCP1, TRAP1, UQCRC2, UTP15, VIM, XRCC5, XRCC6, ZDBF2

Column: ao5c12192_si_002.xlsx-Table_S2B-Unnamed_11
Genes (60): ALDOC, ARPC4, ATP5F1A, ATP5PB, CCT2, CCT4, CCT8, CHTOP, DLG5, ERLIN2, FAU, FLNA, H2AX, H2BC5, H4C1, HMGN1, HMGN2, HNRNPA1, HNRNPD, HNRNPU, HSPA9, HSPD1, IARS1, KGD4, LMNB1, LRRC59, MRPL10, MRPL28, MRPL32, MRPL38, MRPS22, NDUFS1, NDUFS3, PDIA6, PHB1, PHB2, POLR1A, PRDX1, PRPF8, PSMA2, RALY, RPL35A, RPL7A, RPS13, RPS19, RPS24, RPS3, RPS5, RPS7, RPS8, RPS9, RTRAF, SFPQ, SLIRP, SMIM12, SNRPD3, SPTAN1, SPTBN1, XRCC5, XRCC6

Column: ao5c12192_si_002.xlsx-Table_S2B-Unnamed_12
Genes (69): ALDOA, ARPC5L, ATP5F1B, ATP5PB, ATP5PD, ATP5PO, CCT6A, DDX18, DDX39B, DENND4C, DLD, EEF2, EFTUD2, ERLIN1, GALNS, H2AX, H2AZ1, H4C1, HMGN1, HMGN2, HNRNPA2B1, HNRNPC, HNRNPD, HNRNPDL, HNRNPK, KIF2C, LARS1, LMNA, LMNB1, LMNB2, LRPPRC, MDC1, MIX23, MRPL17, MRPL41, MRPL52, MRPL53, MRPS18B, NDUFA12, NDUFA7, NONO, PHB1, PHB2, POLR2H, PRDX2, PSMA6, RPL31, RPL36, RPL6, RPS11, RPS20, RPS25, RPS3, RPS7, RPS9, RTCB, SMARCA2, SND1, SPTAN1, SPTBN1, SUB1, TCP1, TRA2A, TRAP1, VIM, XRCC5, XRCC6, ZDBF2, ZNF296

Column: ao5c12192_si_002.xlsx-Table_S5-Unnamed_2
Genes (112): ABCB7, ACACB, ACYP1, ADPGK, AKAP8, ALDOC, ANXA1, ANXA2, ARF3, ARMC1, ASH2L, ATAD2, ATXN2, AUP1, BEND3, BRD3, BSCL2, CALD1, CBR1, CCNB1, CD82, CHD1L, CNTFR, CPT2, CTCF, DDX10, DDX50, DECR1, DHX29, DHX37, DNPH1, ECI1, EMC10, EMC7, EPHA3, FABP7, FARP1, FHL2, FNTB, GNE, GPM6B, GULP1, HGH1, INTS9, KAT8, KCTD5, KIF23, KIN, KRR1, KYAT3, LIMA1, LMNA, LPP, LSM1, LZIC, MAP1A, MAPK1, MFN2, MGME1, MIEN1, MYO1B, NAA40, NF1, NIPBL, NME7, NPTN, NQO1, PALLD, PARVA, PBRM1, PHC2, PHIP, POLR2A, PPM1E, PPP1CB, PPWD1, PRORP, PRPS2, PTPRA, RAB13, RAB31, RELCH, RHOC, RHPN2, RNF40, RRBP1, RSF1, RSU1, SDF2, SIN3A, SOX3, SPART, SPC24, SPTBN1, SRPRA, SRSF4, SUN2, SYAP1, SYNM, TARBP2, TCAF1, TELO2, TERF2, TJP2, TMX3, TOR1A, TRIM3, TRIP6, TTC28, VCL, VPS45, WRAP53
